Paper: PMC11156951 (part 1 of 2)
Source: Rummagene, which extracts columns of genes from supplementary tables. Genes are given as human symbols even where the study used another organism, and not in the table's order.

Column: 41467_2024_49133_MOESM8_ESM.xlsx-cluster_6_AD_vs_Control_DEG-Supplementary_Data_5-6_DEGs_identified_in_MAPLE_cluster_6_comparing_ST01103_AD_and_ST01101_control_sample
Genes (662): MYO10 APOD CAP2 ACYP2 HMGB1 SLC22A17 DIXDC1 CD200 TMEM59L CD47 BLCAP PRKCI DDN RPS7 CIAO2B PPP3R1 TPPP MTCH1 API5 KCNJ10 SOX9 IFNGR1 NLRP1 TIAL1 BAIAP3 NDUFB11 NSMF NCAM1 OLFM1 BNIP3L TUBB3 FNTA TTLL7 TMOD2 TMEM151B FUT9 PTPRR GNG2 HNRNPDL SV2A NAP1L2 JMJD1C SLC12A5 GHITM GUCY1B1 MMD PPP1CB GRIN2A NAP1L3 SCD5 PRKACB EPN2 VDAC1 ARNT2 MAPK3 GPRC5B LMO4 SERPINF1 CLSTN2 APBB1 MT-CO3 PLXNB1 CYSTM1 HPCAL4 FLOT1 NF1 RPRD1A ABCB9 GPR37 ATP2B1 RCAN2 TBR1 CNIH2 ASTN1 KLHL12 MEF2C EWSR1 FAM171A2 TBL1XR1 MAZ SMIM13 SSBP3 KIF1B SUMO2 NAP1L1 DPP10 WDR6 MED16 MPI SCD SPOCK1 CACNA1E ABCA3 CREBL2 TTYH2 ARF4 SLC38A2 GPAA1 LAMTOR4 DDX5 TOB2 BTBD2 FECH RASSF4 FBXL5 ADGRG1 CLDN11 PSME3IP1 SYNJ1 SOD2 CNDP1 ARHGAP35 CSRP1 MT-CYB C11orf68 ADCY1 BTBD3 POLR3H EIF4E PDE4DIP SYP CISD2 GPR155 APBA1 AK5 CASK SLTM NDUFB7 EDIL3 ADGRL3 PPP2R2B OTUB1 MT-ATP8 PRKAG2 WDR82 ATXN10 PABPN1 INA ADD1 OST4 HINT3 SYNPR PIP4K2B S100A13 PUM2 EIF4G2 AGFG1 PSD3 CDC50A TUFM WDR13 ST8SIA3 SPINT2 ATL1 SULT4A1 NTRK2 SCN3B TPGS2 PDE2A RHOU SLC1A3 CNTNAP4 RUSC2 MAPK1 NDFIP1 FMNL2 NIPA1 GRIN1 UBA1 TTC9B STT3B KGD4 MTDH POGK PALM PRKAR1A LSS DKK3 FYN DDX6 RAB6B BASP1 CSPG5 PUM1 ATP6V1A ELMOD1 DENND4B FSD1 ARPP19 SH3GLB2 GRIA1 FBXL16 DNAJC5 GLUD1 DCLK1 TMX4 AGAP2 GPX4 TECPR1 CBX5 HNRNPA2B1 PAXBP1 MAPK8IP2 OAZ1 ETNPPL PAQR8 FASTK UBA2 SASH1 SDHC MT1G C1orf198 PGRMC1 NEUROD2 MT-ND4L NRSN1 ABHD17A CRYM CDC42BPB AASDHPPT CHMP1B PKIA CDKN2D SH3GL3 TTLL12 MEF2D FAM131A SUMO3 IP6K2 PEX5L UBE2QL1 SF3A3 ALDH2 MT1E TUBB4A CAPZB NAPB CACYBP AMPH ZNF25 APP GJA1 ENDOD1 MYO5A DDX1 ANLN PLPPR4 RAD21 RPS17 SRGAP2 DDX51 KIAA0513 RBM23 GABBR1 SREBF1 PRNP IPO13 ATP5IF1 TMEM47 SNTA1 PHYHIPL TSR2 DMAC1 ARCN1 AARS1 MTPN APOC1 SLC27A4 TCAF1 ATN1 TUSC3 TNPO2 KHSRP ATP1B1 NISCH PIH1D1 SZRD1 POMT1 UROD GNAO1 NUCLEOLIN RPAIN NUDT3 SGK1 SURF6 CD74 RPL7A YWHAZ AP3S1 IQSEC1 ABR CNTN2 RCN2 PIK3R1 CAPN2 SLC17A7 HIGD2A C1orf115 CHN1 EIF5 ATF4 ATP2A2 SSR1 SLC60A1 GMFB AP1M1 FRY PAM NDUFA8 WSB2 NNAT YWHAB RPL23 STMN2 PRXL2B CFL1 HECTD4 NPY VXN NPTXR SRCIN1 PRRC2B PSMA7 SIRPA KIF21A RPL27A TAGLN3 RPL31 MARCKS MT1F LPIN2 KNDC1 PPP2CB YWHAQ MRPL20 SLC41A3 TMA7 PTPRD PEG3 ENPP2 KAT2B PADI2 PAFAH1B2 ATP6V1B2 MLLT11 WAC NDUFS1 HSPA12A PSMD13 CDIP1 LTBP3 GSN SYT1 OPALIN RASA1 SYNGR1 UQCRC2 SYT7 RIPOR2 KIFAP3 KHDRBS1 GAS7 C5orf24 SPRYD3 NFIX TRIM8 STK39 IFI6 ATP2B4 SH3BGRL ARHGAP1 ZMIZ1 H2AZ2 FBXL17 FIBP SYN2 HSPA2 ITPKB SERINC3 GOPC CLDND1 METRN PLPP3 DIP2B KIAA0930 SORL1 PNISR EID1 UBL3 EFHD1 RABGAP1 RAB3A FHL1 NENF LAPTM4A RNF167 RGS5 IDS MT-ATP6 CPE CELF4 NGRN SON GABRA5 SLC44A1 GABARAP NDUFA1 WASF3 FABP7 HP1BP3 GOLGA3 PGM2L1 MYL6B ATP5MG DDX17 PTMS DDAH1 PRDX1 DLG4 SELENOT NCAM2 PSMB7 NDUFB8 GLRB CENPB AQP4 DIP2C GTF2I ANK2 QDPR NCOA7 FXYD6 ZRANB2 PBXIP1 EFHD2 TSPAN3 MAPRE2 HIPK2 SLC25A22 QKI SH3BGRL3 CWC15 B4GAT1 MAST3 LY6E MT-ND3 UBTF MAP2 TENT4A KCNQ2 ZEB2 EPB41L2 TMEM167A YWHAG TAGLN IGFBP5 PEA15 CTSD COX8A CASTOR2 ALDH6A1 HSPA4 H1-10 FARP1 DBNL RAB5B OGFRL1 TOMM20 COX6A1 TSPYL1 INF2 ENC1 LMTK1 POU3F3 OAT DNAJC8 COPA HDAC5 PLEKHH1 EFCAB14 EIF4A1 SET CTNNA2 NDUFAF3 PSAT1 SDF4 RAPGEF5 BCL2L2 ZNF706 PRKCB NFKBIA CPLX2 CDK17 ADGRL1 PRUNE2 APLP1 ZNF358 CYFIP2 PPP1R1A HTRA1 SLIT1 LRPAP1 NDFIP2 SLC9A6 EFNB3 CAMSAP2 DLG2 TBCB COX6B1 ELAVL1 LY6H TRIM2 PREX1 CTXN1 ENHO CDC42SE2 HLA-C DDX24 FAM171B TF XPOT SBDS SHISA4 ATP5PF PDS5B HHATL ANK3 OPCML SCARB2 ZBED11 PEG10 PRKAR2B ATP1A2 DAPK1 RETREG2 CCM2 NDUFAB1 GATM FBXW11 PITHD1 TUBA1B HNRNPK UBQLN2 SORT1 ID4 PPM1K ABCA2 TSPYL4 ATE1 PPP3CB CHMP3 AP2A1 TXNDC17 CHST1 MORF4L1 SURF1 MZT1 GDA RPSA EXOC7 MAP2K1 SLC39A3 MT-ND6 OMG SSH1 CTSB PREPL SUN2 MPPED1 HEPACAM TUBB EIF4A2 GRIA3 ANKS1B PPP3CA PNMA2 SARAF METAP2 SNX1 PPP2R2C RPL26 OLIG1 FASN MAF1 EEF2 SEPTIN2 SYT4 CCDC88A LRP11 PRKCZ PHACTR1 AKAP11 SPCS2 CNTN1 RNF13 EEF1B2 NRCAM DYNLT3 SIK3 ATP8A1 REEP5 COPG1 RALBP1 TUBA4A UBE2V2 SNCA FRRS1L DNAJC6 NCKAP1 SLC8A2 UBE4A FEZ1 WBP1 RTN3 CERCAM CAP1 PPME1 KIF1A SUN1 CDH13 SEPTIN8 FBXO2 RPN1 EDNRB PNMA8A ZFR USP33 FBXW7 STX1A ADH5 NRSN2 RHOT1 RIPOR1 CTNND2 RAC1 CLDN10 KRTCAP2 PLD3 BAIAP2 RBX1 G3BP2 CHD5 MXI1 RAD23A ACO2 TCP1 PSMC4 APMAP CLTB RAB21 LRP4 ANKRD40 HPCAL1 CNRIP1 NPTX1 MPLKIP CIZ1 KCNJ9 ADCYAP1R1 SACM1L LMBRD1 HLF

Column: 41467_2024_49133_MOESM8_ESM.xlsx-cluster_7_AD_vs_Control_DEG-Supplementary_Data_5-7_DEGs_identified_in_MAPLE_cluster_7_comparing_ST01103_AD_and_ST01101_control_sample
Genes (164): DEPP1 RNF130 ERBB3 KCNMB4 CLDN11 SYT4 GADD45B EDNRB NPTX1 IL33R ERBIN PLPPR4 DDAH1 S100A8 ENPP2 KIF5C SYN2 SCD5 SLCO1A2 MMD RAPGEF4 CELF5 ACTA2 ADAMTS9 HBB PLXNB1 SLC25A22 IGSF21 CDK17 PRKCG CAPN3 SCN3B LRRC4B QDPR APP MYRF ID4 MID1IP1 CPNE6 MAP4K4 UHMK1 TUBB4A HIPK2 STUM SOCS3 CNDP1 PGM2L1 PDE2A LPAR1 CIPC CLSTN2 GDA CNIH2 OLIG1 SLC17A7 MOBP CLDND1 GNAI1 ZFP36 BAIAP3 YBX3 KCNJ10 MT1A MT-ND6 CRLF1 ELAVL3 CERCAM PRRC2B ANLN BCAS1 S100A9 SREBF1 NENF SYN1 GRIA1 GJA1 CD74 TF MAP2K1 LY6H MCAM CNTN1 ERMN GRIPAP1 SERPINA3 NR4A1 MTPN ATP1A2 COX7A1 NPY GABRA5 PEG10 DNAJC6 SHOC2 PLEKHH1 NKAIN4 CCN2 GRIA3 SPOCK1 PLPP3 HCFC1R1 ARHGAP35 SCD F3 MT1G RAP1GAP2 CARNS1 DBNDD2 FMNL2 SNORC CX3CL1 KIAA0930 MAPRE3 MAPK1 AMER2 GRM3 NSMF NNAT DAAM2 ATP6V0D1 FAM171B CP PTP4A2 SGK1 KLF2 ANGPTL4 OAT SLC44A1 IFITM3 ABCA2 APOE EZR CNP SEPTIN4 CARTPT SSBP3 TUBB2B TNFRSF6B SUN2 PGRMC1 CXCL14 SIK3 TTYH2 HPCAL4 SLIT1 MT-ND4L KRT17 SOX8 CDK18 MARCKSL1 CSPG5 ADGRL1 HAMP GRAMD2B GPRC5B OLIG2 MT-ATP8 PTPRT FXYD6 STX1A GADD45A NAMPT USP22 PLP1

Column: 41467_2024_49133_MOESM8_ESM.xlsx-cluster_8_AD_vs_Control_DEG-Supplementary_Data_5-8_DEGs_identified_in_MAPLE_cluster_8_comparing_ST01103_AD_and_ST01101_control_sample
Genes (112): MMD SLC24A2 ZFP36 CLDN5 SNORC NEFH CBLN2 NNAT SLCO4A1 C12orf57 CCDC3 GADD45B FCGR3A NSG1 ANGPTL4 TMBIM1 HSPA1B ITPR1 GAD1 CARTPT IFITM3 NGEF IPCEF1 CEBPB CAMKK2 GABRA5 RASGRF2 SCN1A GAD2 GDA GJA1 GABRD ATP1A1 RPH3A IL33R BAG3 PCP4 F3 CD14 SPP1 CTXN3 KCNT1 ABTB1 DNAJB1 FNDC4 TNFRSF6B BTBD8 YBX3 SOCS3 LGALS3 ID4 VAMP1 S100A9 CPNE6 SEPTIN5 NPY RIMS3 PLCB1 ANKRD65 KCNS1 CHGA SERPINA3 RCAN2 HAPLN4 VWF TUBB2B ITGB4 IFITM2 WNT3 EDNRB CEBPD GABRG2 TNS3 CPLX1 CABP1 COX7A1 TRNP1 NAMPT PVALB GADD45A TSC22D1 EMP1 OPN3 C11orf96 VSTM2L MT1X PDYN SLC39A14 DEPP1 OXR1 SRGN PEG10 FOS TESPA1 TRIM47 HES6 SCN1B GPX3 PDZD2 KCNC2 SERPING1 PLPPR4 HSPA5 CDKN1A JUNB S100A8 MGP FOXO3 RTP5 NREP HAMP HSPB1

Column: 41467_2024_49133_MOESM9_ESM.xlsx-regulon-Supplementary_Data_6_TF_regulons_identified_in_MAPLE_cluster_1_in_ST01101_and_ST01103
Genes (10): NR1H3 AR EGR1 SREBF1 TAL1 SOX10 HIF1A MYC ATF6 NFYA

Column: 41467_2024_49133_MOESM9_ESM.xlsx-regulon-Unnamed_1
Genes (2160): HNRNPF NUMBL CYRIB RAB11FIP4 NAV2 EFHD2 DLG2 CHID1 CST5 CHRAC1 TUBB6 AKR1C4 REEP3 TCIRG1 OR1E2 CRAT MLXIPL MYC PLIN2 RUFY3 MACF1 SIN3A QTMAN PES1 MBD1 NEDD9 OGFOD2 NRARP TSGA10 FOXN3 NPEPPS ATP2C1 UBE2C SAMD4A PRKAR2B KIF3C DUSP1 MCF2L2 ITPK1 FOSB IL6 CRABP2 ARID1B RIN3 PNPLA6 TGFBR2 PDGFC ALPG COX4I2 SOX12 AR SQSTM1 MEN1 CPEB4 IFNG ZFAT FGF13 ARFGAP2 UBR4 TH RNF187 JRKL TUBB LAIR1 TOE1 CSDE1 LMF1 NUCLEOLIN KCNC3 FBXO31 NRG1 TPM4 VSTM2L RPL23 NAP1L1 SHMT1 GPX4 USP3 PPID ATRNL1 RPS6KA2 KNCN HNRNPA2B1 DAP RASSF5 NRXN1 UBTF GMDS RHOD SNAI2 ADCY2 USP28 ZNF213 LARP4B NPPB JAZF1 ATAD3B STAT6 TEAD1 TYMS CCDC88C PTPA FXR1 MANEAL ANKRD11 SLC16A4 PDE4D CDKN2B PTP4A1 DHX40 DERL3 NR4A3 HSP90AB1 CP TNFRSF12A QSOX1 SLC38A10 TTC7B ARFIP2 MID1 SMARCAD1 COX4I1 AKR1A1 ABCE1 NOL4L SCRN1 HOXD13 QDPR CCM2 RAB10 SH3BGRL3 HLA-DOA LMTK2 SMN2 RBM15 AUNIP CREBBP LIG1 ERRFI1 CPLX1 ENO2 BHLHE41 TBC1D5 MICAL1 FCER2 FGFR4 PDE4C GSE1 BACH2 MAPK10 SRC NRCAM DMRT1 CEBPB ESPN CYP2B6 RARA PPP2R5D CHD5 LOX B4GALNT3 NOTCH4 ZMYM4 ALPL PLXNB2 CIART IER2 ADGRG6 MDM2 FKBP2 ADORA2B DDX6 CACNA2D1 AP2M1 TRIB3 THADA OAZ1 ASAP1 ARSG HIVEP2 CMIP TET3 PANK4 PIK3C2B ACACA CHAF1B POR CCDC91 DLG4 PSMB1 PLCD1 INPP4B CXCR4 STAT1 TLN2 DCT ANXA4 LTBP1 S100A4 CDC6 VAMP2 UROD CTBP1 BMP8B LMBR1 FXYD7 B3GAT1 LYL1 PRKAG2 THOP1 SAMD11 PRR14L ARHGEF2 SLC37A2 ARHGAP22 ARHGAP15 TNFSF10 RBM18 TOP1MT H2BC21 ID2 DDX3X SLC11A2 SLC25A28 AKAP1 TANC1 CPT2 NCALD LSS RASGEF1C PEX6 RREB1 MTHFD1 ERBIN LAIR2 CA10 ADAM17 PARK7 LRRC8A WDR36 ALOX5 UPF3A PDHA1 USP6NL BRCA1 LHX2 PDSS2 PSEN2 FAM114A1 MID1IP1 LAMA3 BTBD2 NADK ATF3 AEBP2 RPS16 LMX1B EHBP1L1 DBI ZNF304 COL21A1 FECH JUP QRICH1 AQR HLA-DRA HDAC9 AGPAT3 CPLX2 GMIP ELF1 DYNLL2 HNRNPA1 CUBN RAD51 DST PHLPP1 HNRNPDL HEY1 CCNB1 ZBTB35 NFIC NAB1 MSMO1 CDH2 TCF12 TIMP1 MRTFA UVRAG BBC3 ALKBH6 UBE2F PRRC2B IFT140 UBC FAH LATS1 DLK1 RELB SLX4IP MAD1L1 CXCL12 SARS2 CLUH PCSK2 CHRNB1 CCDC57 TANC2 LRCH1 VEGFA LRRC27 SLC27A6 TMED1 NIT1 USH1G NEK7 SCARB1 FOSL1 AFF1 ELK1 RORA GNG7 AKAP12 CASP9 EXD3 ABCB1 EGLN3 ZNF821 CHN2 PEX3 AMD1 SORBS1 DNAJC5 RBBP4 RPL32 PRPSAP1 SP3 RPS2 ABCA4 SH3PXD2A PGD MPO MTHFR SLC18A2 RPS6 SLC41A2 SFMBT1 PDGFRA ARHGAP25 RAB11A IMPA2 PIGR TOMM20 PTGER2 ZCCHC2 STX4 CD36 PRPF39 NCAM2 TRAPPC9 CSGALNACT1 SLC8A2 CD63 TRIM62 MED1 IL13 ST3GAL2 FBXW11 PRDM8 ZFC3H1 BZW1 ANXA5 MIIP TMPRSS2 PSIP1 PLIN5 LMNA EHD1 CTNNA1 FBXL4 VCL COL23A1 DIDO1 LRRC14 POLI DRC4 MMP14 EVI5L ATL2 CRTC1 ERBB3 ZBTB14 TRAPPC8 CD79B TPRG1 LDB2 CDC25C MMP28 MUC1 SLC25A11 WWTR1 SLC19A1 NFYA GDF15 PDE4A COL4A1 HOXB3 CASP8 PSD ATF1 SPTBN1 NTF4 SKIL HES1 NXNL2 RNH1 BRCA2 FGF9 CALR SLA HSPD1 ETV4 RPL10 LDHA BIRC5 CDK6 SFXN3 GALNT6 AURKA EGR3 PTBP1 ZFP36 SLC35D4 BCL2L12 TSPAN7 CKS2 APOA1 TCF3 FAM162A MAN2A2 ATP1A1 NME2 HERC3 SNRPD3 MAD2L2 KLF2 C3AR1 RNFT1 SYT12 PDGFB HRAS ARHGAP42 SCAP SLC37A1 UTP25 CAMSAP2 DDX60L FNDC5 ST7 ZNF581 PRUNE2 EAPP RIN2 CARS2 LTF VPS51 ZNF385B TLE3 SUSD6 SIPA1L1 REV1 KCNAB2 ACTN1 IGF2BP3 PLSCR2 RAPGEFL1 NID1 BCOR CD44 NUP214 CCN2 NOL3 GYS1 HNRNPL RAB1A FURIN PLEKHF1 MBNL2 CELF2 EYA2 NTHL1 RARB HOOK1 MROH1 SEPTIN11 APPBP2 SH3RF2 MYH13 RBMX TBXA2R SIRAL2 ISG20 TLCD4 PPP1R18 MSTO1 KLRG1 JPH3 ELL COL11A2 SAMD14 TSEN54 GART RUNX1 NLGN4X FAAP100 C14orf132 HSD17B12 SLC28A2 INHBA HSPA8 CDK5RAP2 HOOK2 UTF1 PHF21A PKP1 AKR1C3 TERT FGFR3 PAM ZNF385D RNF7 TTC7A HBM INSR TOX4 FAM47E OCA2 NCS1 MYO1E PRR5L DDC HMBS PIP4K2A UNC119B CRYBG1 ELF2 ZNF423 MECOM CAMKK2 SEC14L1 AIDA MYCBP2 SYTL1 EFNA3 ARVCF PTPRF GHR ENTPD7 MMP13 ABCC12 WRNIP1 NFIX PKDCC TDRKH ODC1 TTC3 CDK4 STMN1 RAP1GAP2 PRPF31 PPP4R4 VWA1 ASCL2 CLIP2 SEMA4D TENT5A GALNT2 TRIO HERPUD1 LMO4 CNOT12 FZD2 RPUSD1 MOV10 SVIL ORM2 PFKFB3 STIM2 DPYSL4 CHGA ACLY MEIS2 ETV6 MIDN SREBF1 YBX3 GJA3 LMO2 P3H3 BABAM2 CDKAL1 MX2 CRHBP USF2 ZC3H18 CLUL1 UNC13A ATP6V0A1 SUOX PIK3AP1 DNMT3A HES2 ZBTB16 SBNO2 KCNH4 CXXC5 SPAST MEF2D TOX2 LIPA NAB2 SSTR2 AHSG CEACAM5 ST3GAL1 MLC1 EEF1AKMT3 EIF3C PARD3B KDELR3 ICAM1 SETD5 SURF1 SLBP SERPINB5 MITF SEC23B HBP1 SOX4 TENM4 RPS15A ASS1 KLHL32 FOXP1 HMGN2 ABHD6 PDZRN3 COX7A2L KLC3 ARHGAP6 AIG1 LY6E CCDC92 PNRC1 JAKMIP1 STX17 ALDOA DAAM1 EIF4EBP2 XPA ERICH1 SLC25A3 RPL13 MCAM ARF4 SLC2A4 IMPDH2 TGFB2 NAMPT YWHAZ RAPGEF1 PDE8A MED15 TNC ELMO1 HIVEP3 MACROD2 TLK1 NAA10 RNF217 FNDC7 HOXB13 DPF1 E2F3 SEPTIN9 BCAR3 FTO TIAM2 SMYD5 NSUN5 TNFRSF8 AMPD2 MAP3K14 PTGES EVL SLC33A2 WT1 TMEM135 PSAP NR0B2 GSK3B PPARG HPCAL1 ANGPTL4 SEC31B OXSR1 FKBP5 TNFAIP8 PRDX3 TBC1D2 MCRIP2 MAPK1 GNAQ PLCG1 SGMS2 PNRC2 TP53BP1 PC FXN ANKS1B MELTF NDST1 GCLC RXRA SIK3 TP73 KHSRP SLC11A1 CDKN1B TTF2 DSE NTN3 PNPLA4 SLC2A1 RASGRP2 APOE MYB TG GGPS1 CFL1 FBRSL1 SETX PTOV1 BMP4 ZCCHC12 FGF22 COLGALT1 ZEB2 ANAPC10 RETSAT DENND3 PKM NFKB2 ADM COASY LFNG MPZL1 LIMD1 XYLT1 ETS2 RAD54L SPDEF DMAC2L PGC GBP5 KCNMB2 APH1A PPAT PRKAR1B DPYSL2 TLR4 RET PLD5 NOS1AP IGF1R CRMP1 RPS15 SPHK1 SNX25 ACTG1 LGALS1 MSI2 ZFAND3 GNG4 CHSY1 GJC2 FPGS LAMB2 SKI RPL6 JCAD TSC2 UTRN FRYL NPAT POLE3 MTERF2 COMMD6 MST1 SEMA5B ANKRD44 VOPP1 PRKD2 ACER3 EHMT1 KLHDC7B PATZ1 SCD MRPS22 RPL26 KDM3A MTMR12 IRF1 CYB561 ACP3 GNL3 RELA MAST4 FOXA1 SLC50A1 MAGEA10 ANO2 GRB10 PPP1R10 TEX2 DHX15 PPIA TSC22D2 CTDSP2 STIM1 SPAG9 RALGAPA2 CD19 TNRC6C ATF6 AXIN2 SDF2 MAT2B STK3 CNOT2 TMEM9B CHRM4 KIAA1586 NFIL3 ARHGAP45 SEL1L MIMS1 ZFHX4 NUP155 TJP3 DFFA PLAAT3 RNF220 ARAP2 TAOK3 WBP2 SIL1 HSPE1 VGLL4 ERC1 TRAP1 PHB1 PLCB1 VPS9D1 PPARGC1A CDYL PDGFA CTNNB1 RASA3 MICALL2 SH3BP2 PEX14 MGLL SREBF2 H6PD CDC42EP4 TSPOAP1 PLEKHO1 TPO PARD6B ZMIZ1 MT2A CHD9 SYNGAP1 FAM78A TNRC6B DPP6 LASP1 ANGPT2 ETV2 FGGY WNT10B CDK19 FADS2 GAN PTPN9 NYAP1 RPS6KA5 CHFR DUSP23 TNIK TMSB10 MGRN1 RAI1 ADTRP CTSF ANKRD50 CCDC78 IER5 LPP PDP1 TSPAN18 CAMSAP1 HK2 SYN2 DHX30 NFE2L2 ATF4 EGLN1 AHRR CABLES1 ARID5B CEP72 CACNA1C CPNE8 LAMP1 STK32C SERPINI1 CCND2 PHACTR1 GSN ARID3A FAAP20 HK1 CYGB TBC1D31 MUC5AC IER3 EIF3I NDUFS1 JDP2 CCN3 KCNMA1 CCNT1 GATA2 FASN APH1B BICRAL PCNX2 HIVEP1 CD74 EXOSC8 SLC5A5 BCL2L1 CNIH3 HLA-E PIEZO1 ABLIM1 ZPLD1 AQP1 BCL3 BAG6 ARF1 SMAD9 MCM7 JUNB MRC2 DHCR24 TXN SND1 WNT10A SYNCRIP UGT2B17 EIF4A1 BRD2 ACE ADAMTSL2 ARID3B DPYD USP34 PPP2R2C AIMP2 SPOCK1 ARHGAP27 GRM7 PTGS2 GNA12 ARHGEF17 P3H1 PDXK ETV1 TFRC KLK4 RBPMS PCNA THBS1 INPPL1 ZNF638 RPL27A TIMP3 CCK CCND3 WRN ACHE SPOPL TBC1D22A TBCD ACACB SATB1 APP APC KDM4B ST8SIA6 AMPD3 ERF ST3GAL5 ZNF407 SHANK2 GTF2H2 SS18L1 HDAC3 ADAMTS13 SIM2 ELF3 IGF2R PLAUR DHX34 CAST TMEM132C ING2 PTK2 TMEM61 CHST9 ZFPM2 ASCL1 CARMIL1 FCHO1 FBH1 GRIN2C MBP TLE5 CLCN6 CRIP2 PRTN3 SLC1A5 FDPS CIRBP ETS1 SPTBN4 ALG5 SMARCA2 LDLR CCT5 SRF SH3TC1 TF KCNMB4 CEMIP2 DNAJB12 PDK3 CCNE1 CD4 GFRA3 LRFN5 IFI35 FRMD4A PODXL APLP2 PISD AHDC1 TMEM59L FANCE PPP1R9B BSG THNSL1 ZBTB17 ATAD2 ARHGEF1 SECISBP2 MME HIF1A SCIN TMEM91 SLC12A4 CHD4 DUSP22 JUN GPR4 NANS INPP5J SIAH1 RPS6KA1 PPM1B ADCY9 PLA2G4A SCNN1A PPP2R3A ADD3 BICDL1 SSBP2 RFLNA EPO PHLDB1 SPTAN1 EPB41L1 TSPAN17 NUP210 RAPGEF2 LDLRAD4 ZNF480 WNK3 NPAS3 TBC1D10A KSR1 MEF2C CHST11 LEP VAV3 RFC2 MOCS2 JARID2 DDT DDR1 FAM131A TUBA1C EIF5A2 TIMP2 BLK OTUB2 NTMT1 TWIST1 CTDP1 LHB PKD1 USP39 KLK2 ACAD10 ANK3 PPP3CA KLK3 HSPA5 PPP1R1B CUEDC1 UCP3 BRD4 DDX5 PRLR HSPA1B PQBP1 PPP1R37 MIA3 ELAPOR2 FRMD4B MAPK8 RBL2 COL2A1 STK39 IL2 NFYC VEGFB ZMYND8 CDC42SE2 EMID1 TCF4 TBC1D14 PARVB HBS1L DAPK1 DNAAF9 CETP ECE1 SEH1L CSTB CDC42BPG UCKL1 LARS2 ZSWIM4 RTN4 ZNF512B MAPRE1 GPR153 LYN PDE10A VHL CCNG2 APC2 CXXC1 MIDEAS CDK5R1 KLHL22 CBLB CACNA1A ITGAV CITED2 THRA BAHD1 CEP70 BAIAP3 FAM222B MIF PFDN6 SURF6 NINJ1 NEDD4L DCK AREG TSPAN14 EGFLAM C11orf96 NTRK1 ZNF385A MICAL3 SKIDA1 YY1 CCL2 TMUB1 RBM8A ZBTB18 PPFIA3 TUBG2 TGFB1 CUX2 CA9 SERPINE1 TLR6 MAMLD1 CRIM1 CSNK1G2 RAB27B OLFM2 IGFBP4 FAM174B CACNA1H DKC1 TESK1 HSPA4 VASP CARM1 LSM14B LYSMD2 ARRDC2 SUGCT RNASE4 ATP9A NFKB1 TLCD3A ZNF521 RAD51B IL1RAP P4HA2 TRIM24 FAM117A FNIP2 RPN1 KPNB1 DMD TNS3 CD28 ZSCAN9 VEGFD AGPAT5 BNIP3 ILK ARHGAP18 DNAAF5 PRKCD ZFP36L1 PGK1 ABCG2 ATM ARID1A TP53 ZNF608 KDM6B TPM2 SNRPB2 ACO2 KLF1 TENT4A MACIR AHI1 BAHCC1 RHOG MAZ KCNN3 ST6GALNAC6 PCSK4 ABCC4 DHTKD1 BACH1 EIF2AK3 SSH2 PPIF ACOT7 ID3 GAPDH BAALC ZNF250 NOL7 KRT8 APLN DDX11 CLEC16A GATAD2A SMOX TACC1 GPX3 NCOR1 PLAAT4 HSPG2 PRPF40B ROGDI UXT SRM SLC16A3 RBM39 PPP1R7 DUS3L FCHSD2 NT5E ANO10 TBC1D1 DPY30 HMGCR ZDHHC8 CAPZB PTK2B HIPK2 FHL2 PACSIN2 IL7 PTCH1 ITPR1 QSOX2 RARG RAD23B ARPC5L ZFYVE28 B3GALT5 CBX4 SOD1 MEX3C ATF7 CLP1 TMEM163 PAICS MTERF1 ZDHHC17 DOCK9 BANF1 ATP1B1 MDGA1 SMAD1 RPTOR SNTG2 NRP2 MBD5 BCL2 NPAS1 CLIC5 MVD SNAI1 MTX3 PRKCE SRSF1 HSP90B1 SNAP25 HDAC4 KALRN PPARGC1B ADIPOQ IFT88 SRGAP1 ABCG1 FAM13C DOCK2 ARHGEF12 PPP1R3C PGAP2 MAPK3 HSF2BP RPS19 SPRED2 THRAP3 SLC9A1 LTB TIE1 CD9 PITPNM2 SORCS3 SPP1 RPL3 EPX KITLG RGS7 SPAG7 OSBPL8 MAP3K5 TMEM131L CECR2 PSMG1 SYNRG EIF4B CBX2 NR3C1 PGAM1 CBFA2T3 GIPR CTNNBL1 BTD NME1 ERCC1 NFATC1 PLA2G6 STK11 SLC17A7 CCND1 DNAJC6 RPL19 PREX1 SLIT1 TMEM131 ATOSB FABP6 PTPRM PFKP MYBL2 AGAP3 RAP1GAP PPP5C NR2F6 IL1B PFN1 GALT AHNAK CBS MFAP1 CAP1 ACIN1 MAGI1 RGS12 DNALI1 ZNF664 GRAMD4 TTYH3 ITM2B MEX3D SPRY1 CD34 PDK2 THBS4 AVP ARFGEF2 CAMK2B SORD NFIB SATB2 GTF2F1 EPHB1 ERGIC1 NOVA2 DOCK10 STC2 PDLIM7 LDHB KCNJ11 PIGF HSD17B11 EDNRB NPM1 FYN NTN1 AUTS2 NCOA2 DDX18 MYOF BCAT1 GRAP2 PI16 ZNF451 ABR HDAC2 MGST1 MAP3K6 VKORC1 DMWD ARHGEF3 GNL1 PIN1 SOD2 TULP3 SQLE TLR2 TNFRSF18 ZNHIT6 MNT MKNK2 ORM1 BACE2 EGFR PLP1 RGS6 FNDC3B OLFM1 NKX3-1 SFXN2 RCC1 PIEZO2 GADD45A MAG KLF13 MYO1C DNAJC3 EML2 TNK2 MAP3K11 MRTFB NRAS KCNK13 SYNGR2 DBP ZNRF1 SOCS1 SIRT2 GLA SUSD1 ZBTB20 MSL3 ERCC6 ACYP2 PRKCB NFIA TMEM164 ACSL1 CDK5 MAP3K1 LPIN1 FHL1 CNKSR3 KMT2B HS3ST6 DNM1 LIFR BNC2 HIP1R MPZ UMODL1 RASGEF1A EXOC4 HINT1 ARHGAP21 COL25A1 F3 LBR DAB2IP CSF1R KDM2B ARHGAP20 S100Z DCHS1 RASA2 KLF10 NARF IMPDH1 PKP2 EMCN NBAS PTP4A2 SLC30A3 HMGB1 NFKBIL1 PTPRR PCBP1 BHLHE40 LRRFIP1 HSPA9 EPB42 EPAS1 SH3KBP1 CAT LIMCH1 PIK3C3 RASSF4 CLINT1 GJB1 HSP90AA1 VAPA GPR157 FXYD3 PDE4B IL2RB NR2F1 VAV2 AKT2 MRPL30 DDIT3 H2AZ1 ABCA1 EP300 SYN1 SLC4A2 PRKACA EPS15L1 MAN1C1 TOP1 AGRN UBASH3B HYAL1 LTA4H CPNE7 HMGCS1 KLF16 PRKCZ LIMS2 RPS20 SH3BP5 ECI2 GCK DNAJB1 INTS10 XBP1 IL11RA HMGA1 TGFB3 RTN4RL2 TMC6 UBE2D3 EPHA2 TLE4 EEIG1 PIK3R3 TPCN1 KCNH2 LAMA1 SLC2A9 ACADM SYT2 TLE2 KIAA1217 RFX2 ATP6V1G2 RAB26 SHH HBA1 IGLON5 EPHX1 SERINC5 SLC27A1 SOS1 SUN2 SORBS2 ZNF217 METTL16 RTN3 NHSL3 MGAT3 SMS PPARA HECW1 CFLAR SIPA1L2 GGN CDH24 MAP3K13 TTLL1 HOXD3 ENOPH1 C9orf43 MAP2 GLRX FGD4 ACOX1 HERC5 GCNT2 SNRPB PNKD EEF1A1 TFAP2A SEMA4B ATP1A2 CFAP300 HERC1 ARHGAP26 NPC1 FDFT1 JSRP1 CPVL HMOX1 ZFPM1 MAGEA3 JADE1 ARID4B STAT3 SBF2 TMEM218 FOSL2 GDNF NAT10 PCYT2 PEX10 ESRRA DOT1L CBX5 AXIN1 TNS1 CUX1 MSH2 IRGC CDKN1A CIC PHF19 NME7 FLT1 FLT4 RIDA MAST1 ANTXR2 GFPT1 BCAR1 SIN3B CBX8 SYNE1 PTEN ZMIZ2 COX5A RAB20 PER1 ITGB2 IFT38 KLF5 ZNF146 LSR PIK3R1 SLC40A1 TTLL5 LTBP3 APEX1 ZNF436 ITPR2 CTDNEP1 TRIM2 NLK DNPH1 TRPS1 UBE2H LMNB1 SRCIN1 NXT1 NR4A2 ATP2A3 MSANTD3 ESD MNX1 UBE2E3 CREB5 PALD1 MEAK7 ITSN1 SS18L2 POLB RTTN OTUD6A LCP1 GPRC5B BNIP3L INSM1 TYR GAS7 PRPS1 ZBTB7B NKX2-1 MAP1LC3B DGKH HDHD5 ITGB5 FUT1 ANP32B WDR82 UCP1 C1QL4 UGT2B15 IL3 ANGPT1 NUP153 PTPRE TMBIM1 LIMS1 ALDH9A1 ERG UACA ANAPC5 SLC9A3 STAG3 CHST2 IL20 GOLPH3 E2F1 ENO1 FASLG SIRT1 IRS2 IGF2 FGF3 CMAS HDAC11 ELP5 HLF UBE2I ZCCHC9 NOTCH3 KCNIP2 PARP1 SPIDR ARNT2 AP3D1 MYCL PLEKHG5 DIS3L2 UNC5D CASP8AP2 GRINA AKT1 IL1R1 LRP1 RERE TEC SLC6A3 GSTP1 PMAIP1 CLASP1 MDGA2 PLAGL1 ASPSCR1 MCRIP1 MET BCKDHA DDIT4 SCAMP2 SFMBT2 AGT ING5 KCNQ1 CHRNA7 PHOX2A RAB11B INSIG1 SCD5 TRIB1 DNAJC22 NHERF2 EDN1 MEIS1 COPZ1 ANKMY1 ITGA6 RAB40C CDH23 WWC2 WNT4 NR1D1 GGA1 KLHL21 PRAME CLU SMAD7 CCKBR PRKDC JUND SH3BP4 RBMS3 UBA52 RPL27 PRDM15 ATP2A2 TFAP4 MAML3 LRRC4C CREB3L2 FLI1 BRSK2 WDR89 NEURL1 CDC42BPB SOX6 HES6 FGF2 MSN MXRA7 GH2 SRRM3 ADAMTS20 CDH13 NDRG1 SYNJ2 KRT18 SENP8 EXOC6 MVK PKMYT1 DLGAP4 ADGRL2 ALAS2 SRXN1 MCL1 EPC1 ZCCHC24 PLEKHA7 TFPI STARD13 CBX3 ALDH1A2 PFKL CDKL5 SEPTIN10 ANK1 TGIF1 CLMN KBTBD2 HLA-F NOD1 SPATA20 SLC1A4 PTMA CYTH1 CYLD FOXM1 PLCB4 ZNF584 SMYD3 DOC2A FN1 RGS3 KDM7A COXFA4L2 GKAP1 CCNJL KCNN1 FHIP1A TENT5C DGKZ ACAP3 CCNA2 VPS26A BAX ATP2B4 NAV1 TNFRSF1A TMPO MRPS27 TUBB3 STXBP2 MYLK ZBTB7A PLAU IGFBP1 CORO1C XXYLT1 VPS13D RBMS1 PLCL2 YPEL2 DEPDC5 NIBAN2 SLC39A7 CRIPT H4C4 INCENP TOP3B POLD2 PDLIM4 GRK6 CEBPA PPP2R5C LZTFL1 BAIAP2 EPS8L3 HNRNPUL1 EGR2 DENND1A ANKRD28 MMAB ARHGEF16 FAS SRD5A1 ZFP36L2 WNT7A TMEM53 ZNF559 LHFPL2 IQSEC1 AGGF1 PHETA1 SSBP3 STMN3 SSBP4 MOCOS CHTF18 CA11 BRF1 SYT5 JADE2 ZNF234 DRD2 COTL1 SASH1 PAK4 ENG HSD11B2 SYN3 MICAL2 CROCC NOP56 TRAF3IP2 BCR HLA-DQA2 IRF3 ARSB OSBPL2 SH2B3 NPAS4 DBN1 MCTP1 CAPN2 PRKCH SPTB FBXO34 KCNH8 TECR CHD2 UBE2S STK10 KCTD11 NCOR2 NEURL4 TXNRD1 VEPH1 FGFRL1 MBNL1 CDC25A AKR1B1 RGS2 RALGDS CPPED1 HCFC1R1 KLC1 ITGB1 AK2 PPA1 RPL22 VPS37C SMG6 CTIF TNF ESR1 FNDC3A MZF1 ZNF846 CYCS FAM107B RNF145 ST6GAL1 OLIG2 PHACTR3 FSCN1 PRR5 ACP5 DUSP10 SVOPL GRIN1 PRSS12 MEX3B TMEM134 PDP2 KDM2A GFOD1 C10orf53 ABCB4 PTMS LTBP4 PLEC ADGRV1 METTL1 PFKFB4 SOCS2 KLK10 PBX1 ITGA9 CD276 GLIS3 FOXK1 AFF3 BRD7 NRL GBE1 NEK6 NOS2 UNC5C TMED9 NUMB ABCA2 GRTP1 ADAR CAD NOS3 CXCL2 KDM4C AKAP13 IQGAP2 FAIM MTSS1 TCF7L2 CRISP1 FOXF1 PCBD2 ZC2HC1A IGFBP3 ANKRD37 ABCD1 ADCY7 INKA2 FXR2 NR4A1 CTDSP1 MALSU1 CCDC180 NEFM SIPA1 RHOF GADD45B RASA4 AP3M2 LRATD2 BCAS4 TFF3 KLF9 RYR3 HES3 NCOA4 EIF4E KLHL20 UBR3 SERTAD2 CREB1 ACTB TFPI2 PMEPA1 FAM13A TSPAN33 TXNDC5 ZSWIM6 UBE2E2 PDZD4 STK32B CASZ1 DSCAM SMAD3 GTF2I IRF2 WBP4 TBXAS1
